Paper: PMC10620277
Gene lists read by software from the paper's tables and supplementary files (Rummagene). Names were converted to human gene symbols, whatever the organism studied; row order is not kept.

Column: 12011_2023_Article_3616.nxml--Gene
Caption: ovarian tissues using TRIzol RNA Isolation Reagents. Total RNA was quantified using a NanoDrop® ND–**1**  Primer sequences and target genes for SYBR green RT-PCRGAPDHSTARCYP11A1CYP17A1HSD17B3CYP19A1
Genes (6): CYP11A1 CYP17A1 CYP19A1 GAPDH HSD17B3 STAR
